Paper: PMC10029150
Source: Rummagene, which extracts columns of genes from supplementary tables. Genes are given as human symbols even where the study used another organism, and not in the table's order.

Column: NIHMS1870551-supplement-4.xlsx-Sheet1-Antibodies
Caption: antibodies used in this study are listed in key resources table and detailed in **Table S3**
Genes (11): NEDD8, PERM1, MYL2, CUL2, ACSL1, MYH6, SLC2A1, HCN4, MYH7, MYL7, NAE1
